Paper: PMC8240029
Gene lists read by software from the paper's tables and supplementary files (Rummagene). Names were converted to human gene symbols, whatever the organism studied; row order is not kept.

Column: v1.xml-TABLE_2-Gene
Genes (6): GREB1L, HSPG2, MASP1, RIF1, SIX1, TAF1
